Paper: PMC4269290
Source: Rummagene, which extracts columns of genes from supplementary tables. Genes are given as human symbols even where the study used another organism, and not in the table's order.

Column: v1.xml-TABLE_1-Gene_s_with_known_mutation
Genes (12): PAFAH1B1, NDE1, KIF2A, MAPT, HTT, DCX, RAB7A, KIF21A, BICD2, SPAST, NEFL, CLIP1
